Paper: PMC12560682
Source: Rummagene, which extracts columns of genes from supplementary tables. Genes are given as human symbols even where the study used another organism, and not in the table's order.

Column: INS-32-1669-s001.docx-0-Cluster_ID
Genes (20): BBS9, C2, C4A, C5, C6, C7, C9, CD82, CDK5RAP1, CKLF, CNOT11, MIEN1, NUCLEOLIN, PLAC8, POLR3E, POLR3F, POLR3G, POLR3H, SUPT20H, TBL1XR1
